Paper: PMC10010336 (part 2 of 3)
Source: Rummagene, which extracts columns of genes from supplementary tables. Genes are given as human symbols even where the study used another organism, and not in the table's order.

Column: crc-21-0100-s05.xlsx-Sheet_1-Unnamed_1
Caption: (n = 1925) across each dataset were used in the analyses in both cases (**Supplementary Table S3**)  Top 25% most variable proteins used in WGCNA  Click here for additional data file
Genes (1884): RAB26, FMOD, PGK2, MBOAT2, PRRX1, SCG2, DSG1, MYL9, HBE1, SCN7A, CRABP2, GPNMB, LGALS4, KRT20, CLCA1, CIB1, CTSE, C8G, PKP3, FGFBP1, ECSIT, ST6GALNAC1, ALDH1B1, SPINT2, NEFM, ZDHHC3, HPGDS, TLR7, DDX60L, PBX1, TNFAIP6, GALNT3, MASP2, EDNRA, IFNGR1, IL4I1, SNRK, CMA1, SYBU, TNK2, SPI1, RAB7B, C1QC, FN1, PDLIM4, NKIRAS2, ICAM2, HMGA1, MRPL33, PARVG, LAMTOR4, DUOX2, IFRD2, MAPK15, ADAM9, SLC29A3, IL16, EFNB2, CLDN18, ZFP36L2, ANXA9, CRABP1, CRAT, PLIN2, CASP2, GRAP, CTHRC1, SPINK1, CDCP1, PTPN6, MYLK, POLK, SLC2A3, ERO1A, CASTOR2, EHD2, SPICE1, IGLL5, UBE2B, PPY, ATP6V0C, TDP1, AP1S1, THBS1, C1GALT1, PCSK1, PIAS4, C9, DDX19A, SYNC, GSTM5, LTF, COL21A1, TOMM40L, DMBT1, TAGLN3, ARL4C, HRAS, APBB1IP, COX7A1, SLCO2A1, MACC1, ACADL, MRPL35, HACD4, SYCN, NINJ1, MBNL1, RGN, MGMT, MMP2, CA8, GANC, ACTG2, GRB14, LIAT1, AKR7A3, YRDC, IFI27L2, SEC14L4, CDK18, CHPF, ORM1, SEC11C, CA3, C3AR1, REEP6, IGF2BP3, DAXX, APOC3, SP1, ADAM28, C19orf25, FOS, AOC3, FAM20C, CHCHD2, C4A, AGT, SGCB, ING1, SCG5, EPN3, CASR, TSPAN8, MARCKSL1, SFRP1, WDFY4, ACP3, CPN1, BEND3, CYP1B1, PLXDC1, RPL3L, ZC3HAV1L, COL6A6, IGFALS, CTNND2, NPC2, PYGB, ADAM15, DYNLT1, RASGRF2, ITGAM, TFF3, MLLT3, MRGPRF, CP, POLR2I, COX15, FLNB, ANKS3, H1-3, SERPINI2, INAVA, SLIT3, ABHD17C, CLDND1, ITGB4, IGFBP5, TACSTD2, QPCT, PLSCR1, GPX3, COL28A1, FKBP14, FBN2, SPOUT1, MEST, RARRES1, EPCAM, LRRC17, TPD52L1, GDPD3, ACE2, NFIX, NAP1L5, POLRMT, ADSS1, OSBPL3, JAM3, S100A8, PPM1L, SORCS2, EYA3, PM20D2, PLAAT3, ADAMTSL4, LGALS2, S100A1, CDH3, ORM2, MTAP, IDO1, CALML5, PSAT1, MAPT, PLIN1, FA2H, AP1M2, NT5E, SPPL2B, RPL29, OLFM4, TF, RBKS, ACOT11, CD209, PLG, C2, MTRES1, PDLIM3, POLA2, MELTF, NQO2, CUZD1, EPB41, GPR108, BTD, KRT7, PDCL, TAF12, ENPP1, RGS14, PPP1R1B, AMACR, PRX, XIRP1, TKFC, SLC29A1, MED13, COQ10B, COL8A1, DCN, COL8A2, HPGD, VTCN1, SP110, COX7B, CCDC137, COL1A2, PROS1, LRG1, KLKB1, INTS15, GABARAPL2, AOC1, FCN1, FCGR2A, MMP10, MMP9, CXADR, S100A6, COXFA4L3, NDRG1, CNPY4, CAMP, CTSO, NDUFAB1, AZGP1, OSMR, TMSB10, PTS, HNRNPA1, ARPC1B, CAPN5, COL4A2, HTRA3, C5orf22, CALHM6, MT-ND5, CLEC3B, ADH1B, C1QTNF7, ADH1C, CPA2, SUPT3H, ENG, B3GALNT2, LOXL2, CD40, SMTN, HPR, GZMK, ARHGEF16, HPX, TIMM8B, COL4A1, RDH13, AKR1C2, MLPH, CCDC61, SCGN, GAS2, MMP3, AVIL, AFM, PODXL, VNN1, RGS19, SEC16B, AMY2B, LSR, HSD17B8, PET100, LTBP4, ACP5, REG3A, IL18, SLC35A2, NPNT, IGF2BP2, SERPINF1, PADI4, PLA2G2A, SNRPF, TOX4, SDC4, TIMP3, MRTFA, PLEK2, FBLN5, UBN1, APBB2, AZU1, COX11, RAB39A, FAM174B, EPS8L1, ALDH1L1, C8A, MITD1, ALDH1A1, HOGA1, ITGA3, GPAT3, S100A11, MOB3A, PTGR1, TNS4, CCN2, PLAT, PALM3, TAGLN, ANXA3, FBLN1, INS, CLDN10, UCK2, MRPL53, RETN, PUDP, PTPRN, MXRA5, GPC6, GIMAP8, OTULINL, MTURN, AP5S1, CNTN1, CPXM1, SLC2A1, BPGM, STK32C, PPP1R12B, CHL1, FPGS, MMP1, RARRES2, MYO1A, TCN1, CASP14, DHRSX, RAC2, CD151, GYPC, C1QTNF5, TAF10, RHOF, P4HA1, L3MBTL3, VPS37B, FKBP11, SULT1C2, ZDHHC5, NDUFAF6, WAC, PYURF, THAP4, STX11, RACGAP1, FABP4, CEACAM5, EEF1A2, ASPN, IL1RN, RRAGA, CTSK, PLXNA3, SERPINF2, IQGAP3, GUSB, FGF2, VSIG2, PROX1, MISP3, DOCK2, POTEI, TMSB4X, LRIG3, PDGFRL, CLEC11A, GCG, FAAH, CTRB2, ABHD5, ACP6, HMGN5, HLA-DRB1, BLTP1, EPB41L4B, RAPGEF4, CLDN1, APOC1, GLUD2, PIP, CDH11, ITIH1, PYGM, SFRP2, MTIF3, RREB1, CCDC80, HGD, GREM1, TM6SF1, MCAM, AKR1B10, RAB3D, SIDT2, GAP43, GJA1, GSK3A, MAT1A, C2orf69, CPM, DDT, ASRGL1, B3GALT5, CYP2S1, CD55, A1CF, EFEMP2, FCGR2B, CPB1, ZNF629, MGAT3, INPP4B, RASAL1, SULT1B1, TNFSF4, ABRAXAS1, LIMS2, LDHD, GPX2, CEACAM7, ZNF24, MGAM, ITGA7, FMO3, A2ML1, PRKCH, ST3GAL1, KRT6A, LBP, LGALS3BP, HABP2, PTGR2, ST3GAL4, SPN, NPC1, BIN2, CYP4F3, LPCAT2, CNNM4, CEACAM8, PTER, TMT1A, GLMP, SDR16C5, FGA, HBG2, TMEM243, COL6A3, TMEM165, FAM162A, REPIN1, ISOC2, FETUB, SLC41A1, GMPR, PTTG1IP, MYO19, PCGF6, THSD7A, MFAP5, KLK6, SLC16A10, CDKN1B, SLC6A14, OLFML2B, COLEC12, UPF3A, OGDHL, EPHX2, LAMB3, DDR1, SIGLEC1, MYH14, RAB27B, TFF1, WFDC2, PLOD2, TRIP13, SRPX2, FER1L6, TMEM223, STON2, MRC1, XAF1, PLVAP, PLAUR, NCS1, KCTD16, CYP27A1, GGT1, DPEP1, KCNMA1, ALDH1A3, SACK1F, H1-4, IL1R1, CFTR, CA1, PBLD, DSC2, OCIAD2, ABAT, C1QA, EFEMP1, AGFG2, HMGCS2, AGR2, SERPINB3, FCER1G, MYH11, SLC38A7, SMAD3, NDRG2, SELP, CA9, PRKRIP1, TRAF3IP3, GGT5, S100B, MTUS2, FGB, GPT2, SCLY, SLC1A2, NCF1, ITGAE, HLA-F, P4HA2, SACK1B, FTH1, CENPV, CCN1, HSPE1, DTNA, GSTM1, FEZ2, UPP1, TMEM35A, MME, CLYBL, JCHAIN, APOL3, CD53, ASAH1, ELAPOR1, OGN, CDH6, PADI1, HLA-DRB3, ERAP2, CRELD1, STK16, C1orf35, MCM2, LRRC15, KCTD15, CARNMT1, EXOSC1, SVEP1, ZNHIT2, HMGN2, RPP25, DHRS13, MAMDC2, AADAC, CD101, DCHS1, CHEK1, SERPINB5, RAB3B, SERPINA10, CLIC3, MPEG1, C5orf15, PXDN, KRT19, CNDP1, TAPBPL, RAB3IP, F13B, PZP, SDC1, MED25, EPPK1, NQO1, COX6B1, APOBEC3C, PLS1, BCL3, PCSK2, MOXD1, TNXB, ECHDC3, PDE4D, GIPC2, CERS6, HP, TFF2, DSG2, DDC, ITM2B, PFKP, ROR2, EPS8L2, HRG, C4BPA, RSAD1, GSTK1, FCN3, CYBA, VCAN, VTN, CHRDL1, TMEM62, UCHL1, TINAGL1, LOXL1, ENPEP, MRM1, CD46, TCL1A, ST3GAL6, GPR39, DKK3, PDE3A, SERPINB7, FABP5, IFI44, PRTN3, A1BG, MRPL54, FLRT3, DPP4, SARDH, FAM168A, PSD4, CEACAM6, RAB37, SIRT7, APOA2, CFI, CELA2A, TOP2A, PRELP, SLC75A1, MTG2, HLA-C, HLA-DQB1, MS4A1, TUBA8, ASPA, SYT7, FNDC1, ARPP19, AGA, SERPIND1, KNG1, GNB4, FXYD3, TFRC, EVL, STEAP3, SKAP2, ELF3, SPINT1, NGFR, MTARC1, S100A16, GALNT5, PDGFD, ISG15, GFER, CRMP1, PRKCB, CNBP, FGD3, PIGX, NFATC2IP, MFGE8, PYCR2, POF1B, ALDH2, CNN3, JPH1, PFKFB4, COL5A3, PLA2G1B, MGAT5, GGCT, TGFB1I1, AKAP19, MMP11, HLA-DMA, RFESD, GATM, LMO7, SLC12A2, RNASET2, SLC3A1, WDHD1, NEFH, IFT25, SFRP4, RNASE1, KITLG, FIS1, CEACAM1, MSLN, RNASE3, NGEF, MUC5AC, GBP5, H1-1, BCAM, WNK2, PARD6B, MUC4, HOPX, PROM2, TRAF1, ALOX5, ENPP2, SLC4A7, F3, RAC1, CPXM2, CHRD, KDM3A, PTX3, DPT, NRCAM, ABRACL, KRT4, LSAMP, TUBB2A, GSTM4, CMPK1, GSTT1, CRP, STEAP2, APCS, TIMP1, FAM3B, RBM3, TPM1, LDB3, KDF1, KRT78, CDH13, CD38, NAA38, GAN, SERPINA7, ADGRE2, PRAG1, S100A9, KRT13, EIF1AX, F2, HLA-A, CD36, MST1, OTC, BPIFB1, SPTA1, KRT14, EMILIN1, NCAPH, HLA-B, HEPH, STC2, COL14A1, CADPS, LAMA1, IFIT3, HOMER2, GK, CEPT1, EZR, RAP2C, SHANK2, TTYH3, IRF8, CDH17, JPT1, C1QB, MXRA7, TEAD1, DSC1, TUBB8, OASL, HLA-G, PRSS1, ACAN, SLC4A1, SLC15A4, CPA1, DHRS9, CHST3, B4GALT1, ARL6IP6, APOE, CTSH, ALDH3B1, A2M, MYEF2, GFAP, DPYD, CETP, TCN2, TUBB1, GDAP1, CHCHD1, KAT2B, CA2, PRSS8, CLPS, SLC44A4, GPLD1, TYROBP, CALD1, PON1, MRPL17, VEZF1, CIP2A, KIF23, MKI67, APOB, SLC9A9, KRT10, THBS2, HKDC1, PFDN4, ALB, TBP, SERPINA1, LTBP2, SLC25A15, DDX39A, PKM, MRPL34, FBN1, CYSTM1, TSPAN3, VAMP5, IL1R2, ADAMTSL2, SCD, ACSS1, PPL, NPR3, CDHR2, MUC6, CES1, PEG10, LCK, MRPL57, TUBB2B, CSNK1G1, CXCL12, GRAMD2B, HLA-DQA1, PGK1, LILRB4, PDZK1, CBR1, MT-ND1, APOA4, PGC, MAGED1, GP2, TGFBI, FHIP1A, PDCD4, GDA, TOMM20, KCTD14, PDGFRA, SELENOP, PIR, GHRL, SERPINE2, HID1, CHMP2B, ITGA6, SULF1, ECM2, SLC38A9, SLC4A2, TEX30, CTRC, FANCI, SLC9A8, TUFT1, ADA2, TRIR, FERMT1, F11, CLU, FCN2, AGTPBP1, JTB, PRDX2, ITGA9, GPT, FSTL1, PODNL1, MKNK1, ADD2, NFX1, SIRAL2, NCAM1, VLDLR, PARVB, COL10A1, MDK, SLC39A11, DGLUCY, FRAS1, MRPS12, H1-2, APOL1, CAND2, MFSD1, SYNPO2, NCF4, CAPN9, ALAS1, ANO9, SST, PLTP, ZBTB20, LMCD1, CYP3A5, TSKU, NEFL, SPTB, VAT1L, PGM2L1, GALNT7, BCLAF3, CAVIN2, AHNAK2, EPX, HBZ, CBLC, FZD1, LPP, TNFRSF6B, GNMT, CHGB, LTBP1, PCOLCE, COA4, MPDU1, SLC16A3, REG1B, BAIAP2, CILP, ELN, POSTN, C4BPB, COL16A1, MEGF6, INA, SNED1, COXFA4, ERH, SIGMAR1, COX17, CKM, TBC1D2, TNFRSF10A, MET, CD93, EFHD1, OAS1, HMGN1, HBG1, P3H3, RHOC, ITGA11, MATN2, SLC15A3, PRKCQ, PIGQ, SLC35F6, ZG16, CSTB, DHCR7, GLT8D2, STEAP4, SLC43A1, C5, CDS1, RFLNB, STARD5, MFSD6, SMAD2, HIC1, PSEN1, NPL, PNLIP, SRGN, PLEKHO1, MSMO1, HPSE, ITGAX, ADIRF, TCEA3, CARD19, COLEC11, ETFRF1, PLAC9, ITGB6, COA1, ENTPD5, GCA, IL18R1, MUC16, SORBS2, HCLS1, TTR, MUC13, CFAP36, OAT, EPHA3, EPHA2, AGMAT, RASGRP2, BCHE, HGFAC, ACSM3, ANKH, CKB, SCARA3, S100P, PTK7, FBP1, RPL37A, HLA-DRA, GSDMB, TMOD1, CYP4F11, SCG3, VRK3, COMP, KYAT1, SGMS2, OLFML3, RCN3, FHL3, CA12, PDZRN3, CDKL5, BMP1, C4B, TPCN2, SRR, ATRN, RPS6KB2, CLSTN1, SH3BGRL2, STARD10, RHPN2, BPI, KYNU, SLC2A5, PODN, PPP1R14A, ITGB8, CDC42BPG, FUT1, SDHAF4, PRAM1, F5, KRT2, LOXL3, ECM1, NOSTRIN, TAPBP, C3, RAB11FIP3, PLEKHS1, LGALS1, DAAM2, ANXA13, RFK, GAMT, ZAP70, SSR3, F10, PROZ, DNAJC12, FRZB, PROM1, HVCN1, POTEF, FCGBP, CPNE1, PNLIPRP1, OLFML1, ACTA1, CYFIP2, CTSD, ADGRG1, DMD, TGFB2, GALE, MAL2, MANSC1, CUEDC1, TIAM1, ZCCHC24, PPP1R14B, APOD, SKAP1, FBP2, GCSH, APOH, OAF, R3HCC1, SMPDL3A, SLC1A1, SCIN, RPS4Y1, FBLN2, CELA2B, TMEM126B, GLS2, TPPP3, ADH4, C1S, RAB44, ERP27, P3H4, CYCS, ADAMTS4, SAT2, BDH1, NCAPG, FLNA, TMBIM1, SGCE, HNF1B, ADIPOQ, CERCAM, GC, CD180, CHIT1, AHDC1, CEMIP, SLC37A4, CPN2, CFHR5, DHFR, FBXO2, CES2, CSTA, SET, TMPRSS4, CALHM5, CMBL, HSPB6, CD82, ANXA10, FOXO3, FREM2, DPY30, DLG2, LPCAT4, CELF2, TXNIP, MPZ, MT-ND2, CNN1, CHGA, COL11A1, KRT23, ALDH3A1, FAHD2A, CAMK4, PLIN4, DCLK1, COLEC10, C1R, ITPA, FMO1, COL7A1, NAPEPLD, KRT80, PPBP, CPZ, SLC10A7, LCN2, FAP, F9, SERPINA5, BCL2L15, LAMC3, FHL5, IFI35, ARL2, VMP1, NUDT6, FGL2, ACACB, NDUFAF1, ZG16B, TMEM68, CYBB, AMBP, PAIP2B, HSPB8, S100A4, GSTM3, C5AR1, FABP3, ALG3, MAPK8IP3, SLC16A7, BAG2, NCCRP1, ITIH3, ANKRD22, ZNF362, NTM, ALDOC, GCAT, CRISP3, CD5L, PHACTR2, TPPP, EPB42, MYL4, PGPEP1, DNAJB9, KLK10, TMEM63C, KCTD21, TUBB4A, SLMAP, AMDHD2, ITGAL, GJB1, HS2ST1, MAP7, KRT8, PDLIM7, SUSD2, AHSG, RAB11FIP2, TMEM161A, MZB1, RAB11FIP4, CD3D, ISG20L2, SOD2, ACADSB, VWA2, ABLIM3, LRP8, ISLR, INHBA, FZD6, DPYSL4, SLC38A2, CD3E, RASEF, THSD4, COL17A1, PCSK1N, NAIP, CD63, ZFP36L1, UIMC1, CEL, ZEB1, ICE2, TMC5, ANK1, CORO2A, TST, HTRA1, IMPA2, ABCC9, GPRC5C, BCAT1, CD99, ACAT1, PPIC, KRT5, CD59, CARD11, PGM5, MRPL32, NUDT4, SYNM, FAM8A1, PTMA, SGCD, NLRP2, LSM12, SH3YL1, QPRT, SEMA4D, DYNC2I2, FIBIN, PRPH, TMEM135, SLC34A2, GMDS, MMAB, CSF1R, MFAP2, CA4, TNC, MST1R, NEBL, REG4, KALRN, ERO1B, MAGI2, UGT1A6, MRPS28, PRIM1, SLC2A6, PYROXD2, HBQ1, ZNF384, C7, MGLL, GSTA4, CPS1, TUBB4B, ANG, FLNC, TRIM29, RUNDC1, NTN4, SLC4A4, AMT, TTF2, TRAF4, REG1A, PRKD1, SEMA7A, LIPA, COL5A1, PDIA2, HSPA12A, IFI44L, CMC1, EVPL, SHBG, MATN3, FOLR2, CTRL, CTSG, PDK1, IGFBP6, KRT17, HACL1, WAS, METTL9, LENG1, SULT2B1, HSPB7, FHL2, ENO2, PRG4, HLA-DOB, COL15A1, LAMA3, COL3A1, AKAP7, FUOM, SBSPON, TSPAN15, IFI30, ITIH2, FCGR1A, NFIA, MBP, PLEK, PKLR, GAL3ST4, CRISPLD2, CPVL, PTRH1, GFPT2, BASP1, ITGB2, HCK, BGN, TEK, RPS29, CLC, FRK, BCL2, SPRR3, MAP1LC3A, CDA, VAV3, BICDL2, AKR1C3, SSC5D, GSTA3, MBL2, CD48, APOA1, SERF2, GASK1B, CAP2, RNASE2, AGR3, C4orf33, EHHADH, ROMO1, KIF26B, PTGES, ITPR3, ENTPD3, KLC3, NCAPD3, DENND3, DOK1, IGFBP2, SIRPA, CELA3A, TAF15, NCF2, C1GALT1C1, TAP2, RALGPS2, BAIAP2L1, LRRC25, ABI3BP, CD34, SELL, ATP1B1, RNASE4, CLIC6, KRT16, GLB1L2, MMP12, QSOX1, CDH2, ISG20, FLRT2, SLC7A8, KRT6B, ANTXR1, PIK3AP1, CPEB4, NLRC4, GCNT3, SEMA3C, PHYHD1, MISP, APOF, MUC1, GPD1, STS, S100A12, NCEH1, ADAM8, CHST12, DCDC2, EVI2B, CTDNEP1, SPON1, TGM2, PAPPA, RAB3C, GZMA, ANXA4, DTX2, RBMS1, NDUFB1, NECTIN4, FAM13A, MAZ, CD14, ITGA2B, MMP7, APOM, CLDN5, POMT2, MX1, LSP1, DMTN, SCEL, VGF, BST1, CD163, PROC, GP1BA, PTPRC, TTYH2, DBH, GP1BB, AEBP1, CLIC5, PRSS2, MAB21L4, HK3, CRYAB, LAMB2, PRKAR2B, PLEKHA1, INF2, ERICH5, TIMP2, SERPINA4, RIPOR2, PADI2, HDAC10, BMX, HNRNPUL2, NEGR1, TMEM45B, LYZ, ENO3, FABP1, PNLIPRP2, SDC2, MTHFSD, MX2, KIAA0319L, SERPINA6, FGR, C6, MECOM, ST6GAL1, RPE, SRPX, PCDHGC3, ERAL1, S100A7, MIMS1, LOX, MRPL52, PHYHIPL, EMILIN2, AGPAT1, KRT1, MRPS18A, FYB1, SERPING1, CPA3, EEF1E1, ARHGAP25, MFAP4, CFHR1, ASB9, KANK4, CLGN, CKMT2, FBXW11, HSD11B1, PRKCZ, SPP1, CBR4, CPB2, IFIT1, DDX3Y, VIL1, KRT18, LUM, CD58, EIF3C, FMO5, SPHK2, VNN2, ITGA5, ACY3, TMEM260, THEM4, DCLK2, COL6A1, HBB, ZNF185, MAFF, TSPO, OMD, OAS3, ABCA8, ITGA2, SERPINC1, ATP8B1, MNDA, AHSP, HDDC3, CAPN6, UBAP2, SLC43A3, PDPN, YY1, SLPI, PLOD1, VSNL1, C1orf116, NEXN, ADGRF1, FTL, SERPINE1, EPS8L3, SERPINB10, NECTIN1, LBH, KDM5B, CFL2, COL12A1, GRB10, KIF1A, UPRT, IGFBP3, CA13, FGL1, MAOA, SORBS1, GRAP2, AMY2A, HSD17B2, DNAJB5, ANPEP, PLBD1, YOD1, KLHL22, VSIG4, HAPLN3, PLAU, GIMAP7, CSRP2, S100A14, FHL1, TRAM2, XDH, TGFB3, LMOD1, ACSL5, NOMO1, TMC4, COL1A1, COL5A2, HMGN4, WWTR1, NUCKS1, LCAT, ASS1, BCAS1, TNFRSF1A, TTC39A, ALDOB, COMTD1, MTSS2, MARS2, ART4, PLPP3, THBS4, B3GALNT1, CORO1A, NAPRT, GPSM3, CD247, SLC14A1, PIK3CD, ELOF1, PI16, PPP1R9A, SERPINI1, PON2, SNCG, MIF, SLC39A14, MGST1, ALOX5AP, LTBP3, FMN1, UBXN2A, UGT2A3, LAMA2, SERPINB2, EDIL3, DHPS, MB, SCD5, KLK1, TLR2, CPE, LDLR, SPNS1, ZNF706, MMP8, MLX, CALB2, FGG, CAPN8, ACAP1, SDCBP2, LIPE, CXCL8, DHRS11, CNOT8, UBL5, FGF1, ANGPTL2, CFH, DES, ABCB1, TMCO1, ALDH1A2, NDOR1, LAMC2, VILL, TMEM97, CALML4, SFN, PCK2, PIGR, PPP1R11, THNSL2, CR1, PLXDC2, SNCA, ARHGAP15, PRSS3, UGT1A10, RBP1, MPO, NRP2, ERN2, GPATCH4, BANF2, ARG1, PTPRN2, ABI2, PGLYRP2, C6orf132, UQCC3, TMEM119, ANGPTL4, EIF1AY, GALNT6, GALC, HBD, GPRC5A, SPON2, URM1, CSRP3, MMP14, ITGB7, TPM2, SMOC2, TRMU, C8B, MMRN1, TNFRSF21, FADS2, AOX1, CSRP1, ALOX15, DHCR24, KRT9, ADGRG6, CACNA2D2, MRC2, UNC93B1, TC2N, SERPINA3, FBXO7, ANO1, TFDP1, PLCXD3, NIPSNAP3B, SBSN, MSI1, SUGCT, COX7A2, RSL24D1, VSIG1, CFP, SH2D1A, CTNNAL1, GOLM1, ITIH4, DHRS1, SLC12A8, COL2A1, RPH3AL, CNN2, F13A1, CAT, RBFA, TAF3, MUC5B, CAPS, MANEA, L1CAM, HK2, ELOVL1, GCHFR, CFD, HIVEP2, POLG2, CHI3L1, MOCS1, MRPL51, FAU, HMCN1, OAS2, KRTCAP2, MIGA1, RAP1GAP, AK4, DCD, ADA

Column: crc-21-0100-s06.xlsx-Sheet1-Supplementary_Table_S4_Proteins_members_of_modules_M1-M5
Caption: comprising of 635, 293, 279, 274, and 188 proteins, respectively, were identified (Fig. 2A; **Supplementary Table S4**)  Proteins members of modules M1-M5  Click here for additional data file
Genes (634): PSAT1, RPL18, AMY2B, GATM, SLC25A22, PRSS2, DPAGT1, RAB39B, PRKAR2B, ABCA8, KLK1, AP1M2, HYI, CRELD2, TMEM126B, CRAT, DPM1, CELA2A, MTUS2, VAT1L, ACADL, SORBS2, ECHDC3, DTNB, C11orf58, RPL19, TUBA8, UTS2, DNAJB11, HDDC3, HIBADH, MMAB, CLPS, RPS27L, NPNT, AP1S1, FHIP1A, DNAJC3, COX6B1, PTRH1, EIF1AX, RAB26, NFIC, CHID1, SSR4, REEP6, PTPRN2, FGL1, CAMK1D, LAMA2, LAMA1, DAD1, RPL31, CCDC69, PACSIN1, B3GALNT2, PCSK1, RGN, ACADM, TPST2, BCAT2, TPPP, CFTR, SLC39A7, MYO5C, RPH3AL, PDIA4, PLVAP, HMGN5, PBLD, FAM174B, AUH, RPLP2, GSTA3, ACE2, GPR39, AADAC, IFT25, PLCB1, NUCKS1, GRB10, DDOST, RPL24, POLR2D, ATPAF2, SRP54, CPA1, ZNF622, RPL22L1, RPL28, CELA3A, GPHN, HSP90B1, RPS5, EIF3J, SCN7A, SAR1B, CLGN, RUNDC1, TBC1D24, EMC4, DHRS2, GGT1, LARP1B, LMAN1, HDLBP, LRIG1, ENTPD3, ALG5, MT-ND2, GP2, CTH, KIF21A, RSAD1, GCSH, SLC16A10, REG1A, MECOM, ICA1, RPL30, TMEM147, LARP1, CASR, PABPC4, REG3A, SRP72, RNPC3, AKR7A3, DHX32, SLC39A14, TRIAP1, TMEM97, EPB41L5, PIGX, NIBAN1, RPL3L, SLC25A15, CAPN6, IBTK, FBXO2, NUDT12, ACACB, PNLIPRP1, HOOK1, DDC, GALNT11, RPS4X, CACNA2D2, NQO2, OGDHL, JTB, DPEP1, RPN2, RPS15, PDIA6, CHGB, TM9SF2, MGST1, PGM3, MMUT, GYPC, PHGDH, SSR3, MCFD2, YBX3, GAS2, BKGD, RARRES2, DBT, IGFBP2, EIF2S2, ACAT1, MTURN, KBTBD11, SCD5, C5orf22, XPNPEP1, FKBP11, CA4, TATDN3, RPS13, SCG3, RAB3B, EPN3, TMT1A, DGLUCY, LRP8, SRR, DCDC2, SEC11C, ANO9, ALDOB, NFXL1, NEDD4L, GNMT, SCG2, BCKDHB, SCGN, ALDH1A2, COX7A2, OS9, SEC61A1, SGSM3, PTPRN, TMEM63C, COQ8A, EIF4E3, PRRC1, SERPINI2, RPL4, GLS2, ARFIP2, ALG2, DTNA, PHYHIPL, RPS7, RPL23, REG1B, MPI, GPT2, ADHFE1, PDCD4, YY1, ARL1, ACSS1, HDHD2, TMED3, PWWP2B, SND1, MANEA, SYTL1, NUDT6, SLC43A1, CPE, SACK1F, DDRGK1, ALDH5A1, TMEM51, CTRL, GCG, PCK2, CELA2B, C19orf25, RPL23A, UFM1, ALDH1L1, COX7A1, DDT, BANF2, TMEM161B, PRSS1, GAMT, COMTD1, RPS9, AHCYL1, EDEM1, SSR1, MACROD1, ACSM3, OSTC, RPL18A, CCDC149, AGA, KCTD16, RPL11, AKAP19, RPL3, CMC1, NMRK1, SET, SEC62, SRPRA, HIBCH, LAMC3, FURIN, ALDH1L2, HYOU1, RPS8, SNTB1, RPL14, PLXNA2, MLYCD, CELA3B, PNLIP, FMO1, DHTKD1, MSI1, SLC33A1, NCLN, SUCO, PCSK1N, SCG5, RPL5, SCLY, KIAA0319L, CDK5RAP3, MRPL32, ODR4, PPIF, SYBU, IDH2, GLUD2, MYEF2, CYP4F11, MRPL34, PPM1L, MAP7, CTRC, ARSD, SHANK2, DNAJC25, HNF1B, CTNNAL1, PYM1, STXBP6, R3HCC1, GSTT1, SLC1A2, RPS18, CHCHD1, TC2N, RPL29, FRAS1, SLC37A4, P4HB, TMEM87B, GFM2, EPHX2, SERPINI1, EARS2, OXSM, SLC27A2, PCSK2, RPS10, ARFGAP3, SEC61B, KDF1, SPCS3, FMO5, FNDC3A, AKAP7, FAHD2A, SARDH, FAM13A, MTIF3, LGALS2, SPCS2, HOGA1, NADK2, RBP1, PMM2, SEC16B, NRCAM, SOAT1, SELENOF, ABHD10, RAP1GAP, RNASE1, SLC4A4, GRB14, PAIP2B, PYURF, EIF3C, PBX1, RWDD4, PNLIPRP2, MRPS28, PPP1R9A, RPL15, SFXN2, LDHD, HSD17B8, PRDX4, HSPA5, FREM2, AMY2A, GJB1, GHRL, CHDH, RSL24D1, CPT2, ARFGEF3, SEC63, ALDH1A1, PFDN4, COBL, PTRH2, ALG13, MTARC1, EPHX1, EIF4EBP1, MAST3, TCEA3, CUZD1, YIPF6, CLYBL, STARD10, SH3YL1, EEF1B2, SLC38A2, RRBP1, TPD52L1, CADPS, MRPL52, SLC12A8, CPB1, ALDH18A1, RPS24, GMPPB, MCCC2, CA12, MKNK1, ASNS, RBKS, KSR1, ASB9, STT3A, ACADS, NOSTRIN, IFT20, TUBB8, HID1, SLC16A7, SRP19, AFMID, RAB3C, KIF1A, ENPP1, SPINK1, DNAJC12, PYCR2, ETFDH, FAM3B, CCDC47, TAGLN3, TOMM20, INS, AMT, UPF3A, COX7B, PDZK1, TMEM181, WNK2, IQGAP2, TRMU, RPL35, TBL2, RPL34, MAT1A, DNAJB4, CD99, TRMT61B, RPL32, RPL13, CD36, ASRGL1, SLC1A4, CHN2, THAP4, PLPP3, FAM162A, PPP1R1B, SRP68, SIL1, NUCB2, SPCS1, CTNND2, SUCLG2, ECSIT, COBLL1, A1CF, RPL38, KIAA0513, PDIA2, HM13, GFPT1, CHCHD2, NOAZFP, FOXO3, ACY3, PROX1, NOMO1, GCAT, GIPC2, MITD1, ERLEC1, RPS2, KCTD14, ANPEP, TSLIG3A, POMP, NDUFAF1, BDH1, PGPEP1, SLC41A1, RPL9, CLDN10, EPCAM, BOLA3, SLC7A8, HSD3B7, FAM8A1, CKMT2, GSTM3, PCCA, SDF2L1, CPA2, FUT1, DHRS11, ERICH5, PYCR1, DAP, MTARC2, HERPUD1, TMEM214, GPR108, IMPA2, AARS1, AOX1, RPL7, PCGF6, GOLPH3L, THNSL1, SURF4, SST, HMGCS2, PRKCQ, SLC3A1, PTER, SAT2, PM20D2, ARSL, ECI2, PEBP1, RPS11, RPL10, YARS1, ELAPOR1, COA1, PHYHD1, MTHFD2, CXADR, RPLP0, LMF2, ADH1B, PDF, RPS28, CHCHD6, GGCT, VWA2, PTMA, CNBP, S100A1, RPS23, RPS26, ISOC2, HGD, UFL1, ERP27, SRPRB, GSTM4, OTC, ADH1C, CEL, HACL1, COL6A6, PRSS3, PLA2G1B, ERO1B, ABAT, GTPBP3, COX17, MCEE, FKBP2, HOMER2, TRAM1, KANK4, NAA16, CBR4, PLEKHS1, SYCN, RPS6, TMED2, SEC23B, MTUS1, TMEM120B, EIF5A, CHGA, CTRB2, PCCB, TXN2, NFIA, BCL7C, ACADSB, GNPNAT1, NDUFAB1, EPB41L4B, COA4, RAB3A, COQ3, EEF1E1, ATG4A, CYB5A, MISP3, ALDH6A1, RAB3D, SMPDL3B, PALM3, SIDT2, KAT2B, KRT18, FUNDC2, RPS17, CADM4, SLC35A2, MCCC1, PDK2, GGACT, ATP1B1, SDR39U1, GPT, NUDT9, RIDA, ALG14, LRRC59, EIF2AK3, FAAH, PLCXD3, CYCS, UPRT, UBA5, BCAT1, UQCC3, SEL1L

Column: crc-21-0100-s06.xlsx-Sheet1-Unnamed_2
Caption: comprising of 635, 293, 279, 274, and 188 proteins, respectively, were identified (Fig. 2A; **Supplementary Table S4**)  Proteins members of modules M1-M5  Click here for additional data file
Genes (247): HP, CPB2, MEST, C8A, PEG10, MBL2, HBG2, EPB42, GP1BB, SUSD2, CLU, SERPINA7, PROS1, STC2, C4A, ITGAE, MPZ, ADIRF, CCN1, ORM2, FGF1, SNCA, C1QB, DCN, C5, ITIH4, CRISPLD2, CFI, APCS, CPN1, APOA4, CA3, SERPING1, COL1A1, KRT14, NDUFB1, APOD, OLFML3, C1R, NEFL, GASK1B, FABP4, C8B, OLFML1, HBQ1, LUM, CA1, KRT1, HABP2, PROC, SELP, PRELP, COLEC12, F11, FOS, PDGFRA, IFITM2, C7, ADIPOQ, OGN, PALM2AKAP2, HPR, KRT78, RNASE4, PKLR, PON1, PPBP, ACAN, ADH4, COL14A1, SBSN, ALB, IGLL5, SERPINA1, APOA2, TUBB1, SCARA3, KRT10, LBP, TIAM1, CD209, SPTA1, HPSE, F13A1, SYNM, SERPINF2, MMRN1, C1QC, GP1BA, HRG, SPON1, PLA2G2A, HSPA12A, CRP, SERPINA6, S100B, EPB41, APOA1, KRT2, PIP, SERPINB7, F10, C9, PLTP, SERPINA10, ITIH2, PROZ, MAP1LC3A, CKM, PI16, FKBP14, AHSG, GLT8D2, GC, S100A7, AMBP, FCN2, SERPIND1, RFESD, AHSP, SERPINC1, PYGM, GJA1, HBD, CPXM1, ATRN, SRPX, NFATC1, FETUB, ORM1, PGM5, BCHE, PGLYRP2, C3, C4BPB, GPLD1, SERPINA4, MST1, CFHR1, C1QA, LXN, SELL, AGT, COL2A1, CD5L, LCAT, HSPB6, AFM, C2, DBH, HRAS, BGN, C4BPA, SPTB, SNCG, GPX3, FGA, APOF, SERPINE2, MYL4, FGB, MB, SEC14L4, HPX, F5, APOE, ITIH1, OAF, PRG4, YOD1, CLEC3B, GNG11, KLKB1, PLAC9, ARL6IP6, SERPINA3, FCN3, C8G, ELN, APOL1, PRX, SRGN, CHST12, FBXO7, COL1A2, APOH, NCS1, TRAM2, CHL1, HBE1, PARVB, FGG, ANK1, CFH, HGFAC, APOM, PAPPA, CETP, TTR, ITGA2B, CHRDL1, VTN, ASPN, LRG1, IGFBP6, CRYAB, CP, SLC2A1, SHBG, ITIH3, CPN2, PZP, C1QTNF7, CFHR5, KNG1, BPGM, MASP1, FADS2, SSC5D, APOC1, F2, MASP2, FCGR2B, DMTN, CFP, JCHAIN, VAV3, A1BG, SLC4A1, CYP1B1, CNDP1, PLG, C1S, APOC3, A2M, SFRP1, CHRD, SELENOP, HBB, DSG1, C6, COLEC10, IGFALS, TF, APOB, STK32C, ADD2
